Paper: PMC11522000
Source: Rummagene, which extracts columns of genes from supplementary tables. Genes are given as human symbols even where the study used another organism, and not in the table's order.

Column: 41564_2024_1810_MOESM1_ESM.pdf-2-Kinase_assay
Genes (40): ATM, AKT1, ERBB2, FGFR3, ABL1, FGFR4, DMPK, EIF2AK4, INSR, KDR, MET, CSNK1D, EGFR, IGF1R, MAPK1, ALK, GRK1, JAK3, CAMK2D, PDPK1, CAMK1, MKNK2, NEK11, JAK1, KIT, FGFR2, CDK4, MAP3K2, MAPKAPK2, JAK2, LCK, AXL, MAPKAPK5, KCNJ2, AURKA, CDK2, MAPK14, EPHA4, GSK3B, MAP2K3

Column: 41564_2024_1810_MOESM1_ESM.pdf-3-PIM1
Genes (17): ROCK2, PRKCQ, RAF1, SYK, WEE1, TGFBR1, PRKAA2, RPS6KB1, PRKCA, RET, ZAP70, PKN2, TRIB2, SLK, TYK2, WNK1, PRKACA
